Paper: PMC11306713
Source: Rummagene, which extracts columns of genes from supplementary tables. Genes are given as human symbols even where the study used another organism, and not in the table's order.

Column: 134_2024_7529_MOESM1_ESM.docx-0-Abbreviation
Genes (28): CXCL8, CCL11, CX3CL1, CCL5, CCL19, CCL2, IL15, CCL3, CCL4, IL10, TNF, CCL20, IL3, IL5, CD274, IL7, CXCL2, IL4, TNFRSF1A, IL2, IL6, IL13, CXCL10, IL17A, CCL18, CXCL1, TNFSF10, TIMP1

Column: 134_2024_7529_MOESM1_ESM.docx-2-Biomarker; 134_2024_7529_MOESM1_ESM.docx-4-Biomarker; 134_2024_7529_MOESM1_ESM.docx-5-Unnamed_0
Genes (27): IL3, CXCL2, TNFSF10, IL5, IL10, IL2, TIMP1, CXCL8, CCL5, CCL20, CCL3, CXCL1, IL4, CCL4, CCL18, CX3CL1, IL17A, IL13, CD274, IL6, IL7, TNF, CCL11, CXCL10, CCL19, CCL2, IL15
